Paper: PMC3377915
Source: Rummagene, which extracts columns of genes from supplementary tables. Genes are given as human symbols even where the study used another organism, and not in the table's order.

Column: 1471-2164-12-S3-S24-S4.pdf-0-Gene_1
Caption: or diagnostic- biomarkers and further manually selected 25 relevant publications and extracted set of 1,2**4**  Additional file 4Table S3. Meta-gene signatures associated with Lung AC, curated from the literature with the corresponding references  Click here for file
Genes (29): AKAP12, AKAP13, ALDH3B2, ALDOA, ALOX5, AMFR, ANGEL2, ANK2, ANKHD1, ANXA3, ANXA8, AOAH, AOC3, AP1G2, AP1S1, AP3S2, AP4M1, APC, APOE, APOL6, AQP3, AQP4, AQP5, ARAF, ARFGEF2, CRYBG2, EIF4EBP3, OCA2, PPP1R16B

Column: 1471-2164-12-S3-S24-S4.pdf-0-Gene_2
Genes (30): ARID5A, ARL4A, ARPC2, ASAH1, ASF1B, ASPM, ATAD2, ATM, ATP10B, ATP13A3, ATP1B1, ATP2B1, ATP5F1A, ATRX, AURKA, AURKB, AZGP1, BAG1, BAP1, BAX, BBC3, BBS9, BCAM, BCL2, BIK, BIRC5, BLCAP, BLM, BMP2, BNIP1

Column: 1471-2164-12-S3-S24-S4.pdf-1-Gene_1
Genes (37): CAPNS1, CAPRIN1, CAPZA2, CASP10, CASP4, CASP8, CAT, CAV1, CAV2, CBLC, CBX3, CCDC85B, CCL11, CCL19, CCL2, CCL20, CCL7, CCL8, CCNA2, CCNB1, CCNE2, CCPG1, CCR2, CCR7, CCT5, CD24, CD27, CD38, CD48, CD52, CD53, CD79A, CD8B, CDC20, CDC25A, CDC25C, CEP85

Column: 1471-2164-12-S3-S24-S4.pdf-1-Gene_2
Genes (37): CDC7, CDCA3, CDCA8, CDH1, CDH11, CDH3, CDH8, CDK13, CDK20, CDK7, CDKN1C, CDKN2A, CDKN3, CDS1, CDT1, CELF2, CENPA, CENPE, CENPF, CENPI, CENPM, CEP55, CEP72, CEP76, CES1, CFD, CFHR2, CHAF1A, CHD4, CHEK1, CHERP, CHI3L1, CHIT1, CHN1, CHPF, CHRNA2, CIT

Column: 1471-2164-12-S3-S24-S4.pdf-2-Gene_1
Genes (36): CSF2RB, CSRP1, CST6, CSTB, CTNNA1, CTRB1, CTSF, CTSH, CTSL, CTSV, CUL4B, CXCL12, CXCL3, CXCR2, CYP1A1, CYP24A1, CYP2B6, CYP2D6, CYTH1, CYTIP, DAXX, DBF4, DBH, DBP, DCK, DDR1, DDX11, DDX39A, DDX3X, DEFB1, DEK, DENND3, DEPDC1, DIO2, DKC1, STEEP1

Column: 1471-2164-12-S3-S24-S4.pdf-2-Gene_2
Genes (37): DLC1, DLGAP5, DMD, DNAI2, DNAJB4, DNAJC9, DNALI1, DNMT1, DOCK3, DOCK4, DONSON, DPH1, DPP4, DPYSL2, DSCC1, DSN1, DSP, DTL, DTNA, DTYMK, DUSP1, DYRK1A, E2F1, E2F3, E2F4, E2F8, EAF2, ECT2, EDIL3, EDNRB, EGF, EGFR, EHD1, EHMT2, EIF1, ELANE, ELF3

Column: 1471-2164-12-S3-S24-S4.pdf-3-Gene_1
Genes (39): FADD, FADS3, FAM107A, FAM8A1, FANCI, FBLN1, FBN2, FBXL12, FBXO24, FBXO3, FBXO4, FBXO5, FCGBP, FCGR3A, FCGRT, FCN2, FCN3, FEN1, FER, FERMT2, FEZ2, FGF18, FGFR4, FGG, FGR, FHL1, FIG4, FKBP1B, FKBP5, FKBP8, FKBP9, FLT3, FLT4, FMO2, FMO5, FOLH1, FOLR1, NIBAN1, ZC2HC1A

Column: 1471-2164-12-S3-S24-S4.pdf-3-Gene_2
Genes (36): FOSL2, FOXE3, FOXF1, FOXM1, FUCA1, FUS, FUT1, FUT3, FUT7, FXYD3, FYCO1, FYN, FZD2, GABRA3, GABRE, GAP43, GAPDH, GAS2L1, GATA2, GBP2, GCLM, GCNT1, GDF10, GDF15, GGCX, GHRH, GHRHR, GINS1, GJA4, GLB1L2, GLG1, GLI2, GLUD1, GM2A, GMFG, GMPS

Column: 1471-2164-12-S3-S24-S4.pdf-4-Gene_1
Genes (35): HDAC2, HEG1, HELLS, HFE, HIGD1B, HIPK1, HJURP, HLA-B, HLF, HLTF, HMBS, HMGA1, HMGA2, HMGB2, HMGCL, HMMR, HNF1B, HNRNPD, HNRNPDL, HNRNPR, HOXA4, HOXC8, HOXD1, HPCAL1, HPN, HPRT1, HSD17B1, HSPA1A, HSPA1B, HSPA8, HSPD1, HTATSF1, HTT, HYAL1, RIDA

Column: 1471-2164-12-S3-S24-S4.pdf-4-Gene_2
Genes (33): DRC9, HYAL2, ICAM2, ID1, ID3, IDI1, IDUA, IFI6, IFRD2, IGBP1, IGF2BP3, IGL, IGLL1, IK, IKBKB, IKZF1, IL11RA, IL2RB, IL6, IL6ST, IL9, ILF3, INHA, INHBA, INPP5B, INSIG1, INSR, INSRR, IP6K1, IQGAP1, IRF2, IRF9, IRS1

Column: 1471-2164-12-S3-S24-S4.pdf-5-Gene_1
Genes (31): KLRK1, KNTC1, KPNA2, KRAS, KRT18, KRT19, KRT7, KRT8, KYNU, L1CAM, LAD1, LAMA3, LAMA4, LAMB1, LAMB2, LAMP3, LANCL1, LAPTM4A, LARS2, LDB2, LGALS4, LHCGR, LIG1, LIN28A, LIN7C, LIPE, LMAN1, LMF1, LMNB1, LMNB2, LMO2

Column: 1471-2164-12-S3-S24-S4.pdf-5-Gene_2
Genes (35): DNAAF1, DRC3, LPL, LRIG1, LRP1B, LRRC31, LSM5, LST1, LTB, LTBP3, LTBR, LTK, LY6D, LYL1, LYPD3, MAD2L1, MALL, MAOA, MAP1A, MAP2K6, MAP3K12, MAP4, MAP4K1, MAP7, MAPK1, MAPK10, MAPK14, MAPK8, MARCO, MARK2, MAST4, MAT2A, MATN2, MATR3, MCL1

Column: 1471-2164-12-S3-S24-S4.pdf-6-Gene_1
Genes (38): KAT6A, MT3, MTA1, MTHFD2, MUC1, MUC4, MUC5AC, MUSK, MVD, MX2, MXI1, MYB, MYBL2, MYH11, MYL9, MYO1C, MYO5C, NACA, NAMPT, NCAPD2, NCAPG, NCAPG2, NCAPH, NCBP1, NCF4, NDC80, NDUFA6, NDUFA9, NEK2, NF1, NFASC, NFATC3, NID1, NKX2-1, NME2, NNAT, NNT, NOMO2

Column: 1471-2164-12-S3-S24-S4.pdf-6-Gene_2
Genes (37): NIPAL2, NOTCH3, NOTCH4, NPFFR1, NQO2, NR1H4, NR4A3, NRAS, NT5E, NTRK1, NTRK2, NTRK3, NUAK2, NUDT1, NUP155, NUP205, NUP210, NUP62, NUSAP1, OBSL1, OGT, OLFM1, OLFML3, OPTN, ORC1, OTUD4, P2RX5, P2RY6, PABPC1, PAICS, PAK1, PAK3, PAK5, PARP1, PARP2, PBK, PRKN

Column: 1471-2164-12-S3-S24-S4.pdf-7-Gene_1
Genes (39): BPIFA1, PLGLB1, PLGLB2, PLK4, PLOD2, PLPP2, PMM1, PMP22, PNP, PNPLA6, POLD3, PON3, POP1, POP7, POU5F1, PPA1, PPBP, PPFIBP1, PPIF, PPM1F, PPM1G, PPOX, PPP2CB, PPP2R1B, PRC1, PRDM13, PRDM2, PRIM1, PRKACA, PRKACB, PRKACG, PRKCE, PRKCH, PRKDC, PRKG1, PRMT1, PRMT2, PRODH, PTPA

Column: 1471-2164-12-S3-S24-S4.pdf-7-Gene_2
Genes (35): CAVIN1, IFT27, PSEN1, PSMA6, PSMC3IP, PSMD7, PSME2, PSME4, PSRC1, PSTPIP1, PTEN, PTGER3, PTGIS, PTMS, PTPN13, PTPN9, PTPRB, PTPRCAP, PTPRD, PTPRG, PTPRM, PTTG1, PVALB, PVR, PYGL, QKI, R3HDM1, RAB11A, RAB27B, RAB28, RAB4A, RABEPK, RAD54L, RAD9A, RAE1

Column: 1471-2164-12-S3-S24-S4.pdf-8-Gene_1
Genes (36): MSMO1, RND3, RNF125, RNF31, RNF5, RNH1, ROBO1, RPE65, RPL15, RPL27A, RPL30, RPL34, RPL39L, RPS14, RPS26, RPS3, RPS6KA4, RPS6KB1, RPSA, RRAS, RRM1, RRM2, RRP15, RTCA, RUNX3, S100A8, S100P, SAA4, SAFB2, SAP18, SAR1A, SBF1, SC5D, SCAMP1, SCEL, SCG5

Column: 1471-2164-12-S3-S24-S4.pdf-8-Gene_2
Genes (34): SCAF11, SCGB1A1, SCGB1D2, SCGB2A2, SCTR, SCYL3, SEC31A, SEC61A1, SELL, SELP, SEMA3B, SEMA3F, SENP5, SFTPA2, SFTPB, SFTPC, SGCE, SGSM2, SH3BGR, SH3BP5, SH3GL2, SH3GLB1, SHCBP1, SIK1, SIKE1, SLC12A2, SLC12A7, SLC15A1, SLC16A4, SLC17A4, SLC1A6, SLC20A1, SLC22A1, SRSF5

Column: 1471-2164-12-S3-S24-S4.pdf-9-Gene_1
Genes (38): ADCY2, SPINK1, SPINK5, SPINT1, SPINT2, SPOCK2, SPP1, SPTBN1, SRC, SREBF2, SRPRA, SSR2, ST13, ST14, ST3GAL6, ST6GAL1, STARD3, STC1, STC2, STEAP1, STK11, STMN1, STOM, STX16, STX1A, STXBP1, SULT1C2, SUMO1, SUOX, SUPT16H, SUPT4H1, SYCP1, TACC3, TACSTD2, TAF6, TAOK1, TBL1X, TCEA2

Column: 1471-2164-12-S3-S24-S4.pdf-9-Gene_2
Genes (35): FAABTP, HPN, NDC1, OPALIN, TCP1, TDRD3, TEF, TEK, TERT, TFAM, TFF1, TFPI2, TFR2, TGFBR1, TGFBR2, TGIF1, TH, THOC5, TIAL1, TIE1, TIMM22, TK1, TKT, TLE3, TLE4, TLK1, TM4SF4, TMC5, TMED10, TMED9, TMEM47, TMF1, TMPRSS6, TMSB4X, TNC

Column: 1471-2164-12-S3-S24-S4.pdf-10-Gene_1
Genes (40): DYNC2I1, TXNDC15, TYK2, TYMS, U2AF2, UBA1, UBC, UBD, UBE2C, UBE2I, UBE2S, UBE3A, UBL3, UBL5, UBTF, UBXN1, UFM1, UGP2, UPK2, UQCRC2, UQCRFS1, USP10, USP48, UVRAG, VAC14, VAMP3, VAT1, VAV1, VCAN, VDAC2, VEGFA, VGLL1, VLDLR, VRK1, VSIG4, WASF1, WDHD1, WDR1, WDR12, WFDC2

Column: 1471-2164-12-S3-S24-S4.pdf-10-Gene_2; 1471-2164-12-S3-S24-S4.pdf-11-Gene_2
Genes (22): NSD2, SMYD3, WFS1, WNT1, WNT10B, XAGE1A, XAGE1B, XPC, XPNPEP3, YEATS2, YIPF6, YWHAQ, ZDHHC11, ZFP36L2, ZNF154, ZNF3, ZNF384, ZNF410, ZNF562, ZNF638, ZNF665, ZWINT

Column: 1471-2164-12-S3-S24-S4.pdf-11-Gene_1
Genes (27): TXNDC15, TYK2, TYMS, U2AF2, UBA1, UBC, UBD, UBE2C, UBE2I, UBE2S, UBE3A, UBL3, UBL5, UBTF, UBXN1, UFM1, UGP2, UPK2, UQCRC2, UQCRFS1, USP10, USP48, UVRAG, VAC14, VAMP3, VAT1, VAV1

Column: 1471-2164-12-S3-S24-S1.xls-S1d_SAM_AC-Norm_Lung-Unnamed_2
Caption: Our task here is to identify extremely discriminative gene expression signals (Methods, Figure **1**)  Additional file 1Table S1. Master table annotated with gene symbols with gene symbols from Lung AC meta gene signatures, default and relaxed lung AC gene signatures and signatures derived by other methods cited in the literature.A: Characteristics of the data set and final results; B: Read me File C: Summary statistics. D: AC signature derived by SAM software from U95A data. S1e: Tables of the 604-gene PT-AT consensus signature, the results of GO analysis, the immunity and cell cycle gene signatures discriminating AC from normal lung tissues  Click here for file
Genes (927): AAMP, AARS1, AASDHPPT, ABCB9, ABCC1, ABCC10, ABCC3, ABI1, ACACB, ACBD3, ACOT13, ACTL6A, ACVR1, ACVR1B, ADAM8, ADD2, ADGRG1, ADK, ADNP, AGA, AGPS, AGR2, AHCY, AHNAK2, AIM2, AIMP2, AK2, AKAP1, ALDOA, ALDOC, ALG3, ALG8, AMD1, ANKLE2, ANKRD40, ANP32E, AP1G2, AP3D1, APRT, ARCN1, ARF6, ARFGEF1, ARFGEF2, ARFIP1, ARHGAP5, ARHGEF16, ARID3A, ARL6IP1, ARNT, ARPP19, ARTN, ARVCF, ASIC2, ASNS, ASTN2, ATF5, ATIC, ATP2A2, ATP2B4, ATP5MC3, ATP5MJ, ATP5PD, ATP6V1B1, ATP8A2, ATP8B3, ATP9A, ATR, ATXN2L, AURKB, AURKC, AZIN1, B4GALT2, B4GALT3, BANF1, BARD1, BARX2, BCKDK, BCR, BCS1L, BET1, BLM, BNIP3, BOLA2, BPHL, BTBD2, BTNL3, BUB3, BYSL, CACNB3, CAD, CALR, CALU, CAMK2B, CAMSAP1, CAPN1, CAPRIN1, CASK, CBARP, CBX1, CCDC6, CCNA2, CCNF, CCNG2, CCT2, CCT3, CCT4, CCT5, CCT6A, CD19, CD24, CD2AP, CD6, CD7, CD79A, CDC123, CDC20, CDC25A, CDC25C, CDC34, CDC7, CDH1, CDK16, CDK4, CDK5R2, CDK7, CDK8, CDR2, CDR2L, CDYL, CEACAM1, CELSR3, CENPA, CEP135, CEP250, CERS6, CHAF1A, CHPF, CHST7, CILK1, CKAP4, CKAP5, CKS1B, CLASRP, CLDN3, CLDN4, CLINT1, CLIP2, CMTR1, CNIH1, CNP, CNPY2, COASY, COG2, COL10A1, COL1A1, COL1A2, COL3A1, COL5A2, COL8A1, COPB2, COPS8, COX5A, CPD, CPSF1, CRABP2, CRHR1, CRHR2, CS, CSE1L, CSNK1D, CSNK2A1, CSNK2B, CSTF1, CSTF3, CTBS, CTCF, CTSA, CTSK, CUL7, CYC1, CYCS, CYP19A1, CYP2C18, DAP, DAP3, DARS1, DBN1, DCBLD2, DDI2, DDOST, DDR1, DDX27, DDX39A, DDX51, DESI1, DFFA, DGUOK, DHRS2, DHX15, DHX9, DKC1, DLAT, DLG5, DNMT1, DNPH1, DPM1, DPM2, DPP4, DPY19L1, DPY19L4, DR1, DRAP1, DRD3, DRG1, DSP, DUS4L, DVL1, DYRK2, E2F3, E2F4, E2F5, EBNA1BP2, EDRF1, EED, EEF1E1, EEF1G, EEIG1, EHMT2, EIF2B5, EIF2S1, EIF2S2, EIF3B, EIF3I, EIF4E2, EIF4G1, ELAVL3, ELL2, ELOB, ELOC, EMC2, EMG1, ENO1, ENO2, ENPP2, ENTPD6, EPCAM, EPHB2, EPOR, EPRS1, ERBB3, ERCC1, ERCC3, ERGIC3, ERH, ESPL1, F7, F8A1, FAM193A, FAM91A1, FAP, FBXO46, FCGR2B, FCHO1, FEN1, FEZ1, FH, FHL2, FLAD1, FNBP1L, FOXD1, FOXK2, FTSJ1, FUBP1, FUT3, FZD2, G3BP1, GALE, GALNS, GALNT1, GALNT3, GAPDH, GDE1, GFPT1, GFUS, GGCT, GM2A, GMPS, GNL2, GNPAT, GNS, GORASP2, GPN1, GPR135, GPR68, GREM1, GRIN2C, GSK3A, GSPT1, GTF2F1, GTF3C1, GTF3C2, GTSE1, GYPB, GZMK, H1-0, H2AC16, H2AC6, H2AZ1, H2AZ2, H2BC12, H2BC14, H2BC15, HAT1, HAX1, HDAC1, HDGF, HEBP2, HIP1R, HIPK3, HLTF, HMGA1, HMGB2, HMGN1, HMGXB4, HNRNPAB, HNRNPC, HNRNPU, HNRNPUL1, HOMER3, HOXB1, HOXD13, HPRT1, HPS1, HS6ST1, HSD17B1, HSD17B10, HSP90AB1, HSP90B1, HSPA4, HSPA5, HSPA9, HSPD1, HSPE1, HTATIP2, HTR4, HTRA2, HUWE1, HYOU1, IARS1, IARS2, ICA1, IDUA, IFNAR2, IFRD2, IFT25, IFT27, IGBP1, IGF2, IGF2BP3, IGL, IL13RA1, IL3, ILF2, ILF3, IMP4, INPPL1, IRAK1, IRF3, IRS1, ITGAV, ITGB3BP, ITGBL1, ITPA, IVL, JRK, JTB, JUP, KAT2A, KCND3, KCNK1, KCNQ3, KDELR3, KDM1A, KDM5C, KHDC4, KIF14, KIF2A, KIF3C, KLK3, KRT10, KRT16, KRT8, KRTAP26-1, LAMB3, LAPTM4B, LBP, LDHA, LIPE, LLGL1, LLGL2, LMNB1, LMNB2, LPGAT1, LRBA, LRP5, LSM12, LSM2, LSM4, LSM7, LSR, LYPD3, LYPLA1, LYSET, MAD2L1BP, MADD, MAGED1, MAGI1, MANF, MAP2K5, MAP4K5, MAPK13, MAPK1IP1L, MAPKAPK2, MARCKSL1, MAST1, MAT1A, MAT2A, MBD4, MCM2, MCM3, MCM5, MCM6, MCM7, MDK, MEA1, MECOM, MEF2C, MEF2D, MELK, METAP1, METTL18, MIF, MKI67, MLX, MMP12, MMP9, MNAT1, MOGS, MORC2, MORF4L2, MPC2, MPI, MPZ, MPZL1, MPZL2, MR1, MRE11, MRPL12, MRPL28, MRPL3, MRPL40, MRPL58, MRPL9, MRPS12, MRPS6, MSH2, MSH6, MST1R, MSX2, MTCP1, MTDH, MTG1, MTHFD1, MTHFD2, MTMR1, MTMR11, MTMR4, MTX2, MXRA5, MYB, MYBL2, MYCBP, MYEF2, MYL6B, MYO1E, MYO7A, NAE1, NCAPD3, NCBP2, NCOA6, NDUFA9, NDUFAB1, NDUFB3, NDUFS1, NDUFS6, NDUFS8, NF1, NFATC4, NFX1, NHP2, NIPSNAP1, NIT1, NME1, NME2, NME4, NPAS2, NPM1, NPM3, NQO1, NR2F6, NR5A1, NRG2, NRIP1, NSD2, NSF, NTSR2, NUDT1, NUP205, NUP210, NUP42, NUP62, NUP88, NUTF2, OAS1, OAT, OGT, OPLAH, OSBP, OSMR, OXA1L, P2RX5, P4HA1, P4HB, PABPC1, PABPC4, PAFAH1B3, PAICS, PAIP1, PAK1, PAPOLA, PARD3, PARP1, PARP2, PARP3, PAWR, PAX9, PC, PCBD1, PCCB, PCDH7, PCGF1, PCLAF, PCNA, PDCD6, PDIA4, PDIA5, PDIA6, PDS5A, PEX1, PEX10, PEX6, PFDN4, PFKP, PFN2, PGK1, PGM3, PHLDA2, PIAS4, PIGC, PIGF, PIK3CB, PIK3R2, PIM2, PITPNB, PKM, PKMYT1, PKP3, PKP4, PLAU, PLIN3, PLK1, PLOD2, PLS1, PLXNA3, PMM2, PMS1, PNN, POLB, POLE3, POLR2B, POLR2H, POLR2I, POLR3C, POSTN, POU2AF1, PPFIA1, PPIF, PPIG, PPM1A, PPM1G, PPP1R2, PPP2R5C, PPP2R5E, PRDX2, PRDX3, PRDX4, PRKAR2A, PRKCSH, PRKDC, PRLR, PRPF40A, PRPS2, PRPSAP2, PRRC2C, PRRX1, PSMA1, PSMA2, PSMA3, PSMA5, PSMB2, PSMB4, PSMB5, PSMC2, PSMC3IP, PSMC6, PSMD1, PSMD11, PSMD14, PSMD4, PSMD7, PSMD8, PSME2, PTGER3, PTGES3, PTK6, PTP4A1, PTPRF, PTS, PTTG1, PYCR1, QPRT, R3HDM1, RAB11B, RAB1A, RAB2A, RAD1, RAD21, RAE1, RAI14, RAN, RANBP1, RAP1GDS1, RARS1, RBBP4, RBBP8, RBCK1, RBM34, RCHY1, RCN1, RCN2, REL, RER1, RFC4, RFC5, RGS10, RHBDL1, RIDA, RIF1, RPA3, RPL12, RPL35, RPL37, RPL38, RPL8, RPN2, RPP30, RPP38, RPP40, RPS15A, RPS18, RPS19, RPS2, RPS26, RPS5, RPS6KB2, RPS7, RRM1, RRS1, RTCA, RTN2, RUNX1, RUSC1, RXYLT1, S100P, SAC3D1, SAR1A, SCAF11, SCAMP5, SCARB2, SCFD1, SCRIB, SCYL3, SDHA, SDHC, SEC13, SEC22B, SEC23A, SEC23IP, SEC24A, SEC24D, SEPHS2, SERBP1, SERPINB9, SERPINH1, SETDB1, SF3B4, SFPQ, SFRP4, SHANK2, SHMT2, SIGMAR1, SIX1, SKIC3, SLBP, SLC16A3, SLC1A5, SLC29A2, SLC33A1, SLC35B1, SLC35D1, SLC39A7, SLC4A3, SLC5A2, SLC5A6, SLC6A6, SLC7A1, SLC7A2, SMAD4, SMARCA4, SMARCC1, SMC1A, SMC4, SMG5, SMG7, SMNDC1, SMPD1, SMPDL3B, SNRNP200, SNRNP40, SNRPA, SNRPB, SNRPD2, SNRPE, SNRPG, SNX27, SORD, SOX4, SP3, SPINT1, SPINT2, SPP1, SRD5A1, SRM, SRP54, SRP9, SRPK1, SRPK2, SRPK3, SRRT, SRSF1, SRSF9, SS18L1, SSBP1, SSR1, SSR4, ST14, STAG2, STAMBP, STAT1, STAU1, STEAP1, STIP1, STK38, STOML2, STRN3, STX10, STX16, SUB1, SURF2, SUZ12, SYMPK, SYN1, SYNJ2, SZT2, TAF9, TANC2, TARBP1, TARS1, TBCE, TBL2, TBX1, TCEA1, TCERG1, TCF20, TCF3, TDG, TDO2, TENT4A, TESK1, TFAP2C, TFDP1, TFDP2, TFRC, TGDS, THBS2, TIA1, TIAL1, TIMELESS, TIMM17A, TJP3, TK1, TLK1, TM9SF4, TMED10, TMED2, TMED3, TMED7, TMEM106C, TMEM131, TMEM147, TMEM63A, TMF1, TNF, TNFRSF21, TNFRSF25, TNK2, TNPO3, TOMM34, TOMM40, TOP2A, TPBG, TPI1, TPX2, TRADD, TRAF3IP3, TRAF4, TRAF5, TRAP1, TRIM2, TRIM33, TRIM37, TRIO, TRIP13, TSFM, TSPAN5, TSPYL1, TTI1, TUBA4A, TUBB, TUBB3, TUBG1, TUFM, TULP3, TWF1, TXNDC9, U2AF2, UBA2, UBAP2L, UBE2D3, UBE2E1, UBE2I, UBE2S, UBE3C, UBL3, UBR5, UBXN4, UCHL3, UCK2, UGDH, ULK1, UNG, USP10, USP20, VARS1, VBP1, VCAN, VDAC1, VDR, VEGFA, VPS72, WDR43, WDR45B, WDR62, WIPI2, XBP1, XDH, XPOT, XRCC2, YIF1A, YPEL1, YTHDC1, YWHAZ, YY1, ZC3H15, ZDHHC18, ZMYM2, ZMYND8, ZNF117, ZNF142, ZNF143, ZNF146, ZNF205, ZNF207, ZNF217, ZNF253, ZNF3, ZNF43, ZNF623, ZNF7, ZNF79, ZNF85, ZNHIT3, ZNRD2, ZPR1, ZSCAN12, ZSCAN9, ZWINT

Column: 1471-2164-12-S3-S24-S1.xls-S1d_SAM_AC-Norm_Lung-Unnamed_8
Genes (465): ABCA3, ABLIM1, ABLIM3, ACE, ACKR1, ACP5, ACTA2, ACTG2, ACTN4, ADAMTSL3, ADARB1, ADCY9, ADD1, ADGRF5, ADH1A, ADH1B, ADIPOR2, ADIRF, ADRB2, AGER, AHNAK, ALDH2, ALDH3B1, ALOX5, ALOX5AP, ALPL, ANGPT1, ANKS1A, ANOS1, ANXA3, ANXA6, AOC3, AP1S2, AQP1, ARAP1, ARHGEF2, ARPC2, ARRB2, ASAH1, ATP1B3, ATP6V0A1, ATP6V0D1, B2M, BICD2, BMP2, BNIP3L, BRD2, BTG2, C1QB, C7, CA4, CACNA2D2, CADM1, CALCOCO1, CALCOCO2, CALM1, CAPNS1, CAT, CAV1, CAV2, CAVIN1, CBX7, CCL2, CCN2, CCN5, CCND3, CD163, CD302, CD34, CD37, CD44, CD52, CD53, CD55, CD59, CD68, CD74, CD81, CDC37, CDH5, CDKN1A, CDKN1C, CEBPB, CEBPD, CFD, CFH, CHRDL1, CIRBP, CLDN18, CLDN5, CLEC3B, CLIC4, CLU, COL4A2, COX7A1, CPA3, CREM, CRIM1, CRIP1, CRIP2, CSF3R, CSRP1, CST3, CTNNAL1, CTNND1, CTSG, CTSH, CTSO, CX3CL1, CYB5A, CYB5R3, CYP4B1, DAB2, DAPK2, DENND3, DEPP1, DHCR24, DLC1, DNAJB1, DOCK4, DPT, DPYSL2, DST, DSTN, DUSP1, DUSP3, EDNRA, EDNRB, EFCAB14, EFEMP1, EHD1, EIF1, EMP2, EMP3, ENG, ENPP2, ENTREP1, EPAS1, EPB41L3, ESD, ESYT1, ETS2, EZR, FABP4, FADS3, FAM107A, FBLN1, FBLN5, FBP1, FBXO7, FCER1G, FCGR3A, FCGRT, FCN1, FCN3, FERMT2, FEZ1, FGFR1, FGFR4, FGR, FHL1, FKBP1A, FLNA, FOLR1, FOLR2, FOS, FOSB, FOXF1, FOXN3, FOXO1, FOXO3, FRY, FSTL3, FXYD1, FYN, GABARAP, GABARAPL1, GABARAPL2, GADD45B, GARRE1, GAS6, GATA2, GMFG, GNA11, GNAI2, GNG11, GPC3, GPRC5A, GPX3, GRK5, GRN, GSN, GYPC, H3-3B, HBB, HBEGF, HCK, HCLS1, HEG1, HLA-DMA, HLA-DPA1, HLA-DQB1, HLA-DRA, HLA-DRB3, HLA-DRB4, HLA-E, HPCAL1, HYAL1, HYAL2, ICAM2, ID1, ID3, IDI1, IER2, IFI30, IFITM2, IFITM3, IFNGR1, IGFBP4, IGFBP7, IL1R1, IL33R, IL4R, IL6, IL6ST, IL7R, ILK, IQGAP1, ITGA5, ITGA7, ITM2A, ITPR1, JAK1, JUNB, JUND, KCNA5, KCNAB2, KCNK3, KCTD12, KDM6B, KLC1, KLF10, KLF6, KLF7, KLF9, KLHL9, LAMB2, LAMP1, LAMP3, LAPTM4A, LAPTM5, LCP1, LDB2, LDLR, LEPROT, LITAF, LMNA, LMO2, LMOD1, LONRF1, LPL, LPXN, LRP1, LRRC32, LTA4H, LTBP2, LTBP4, MACF1, MAFF, MAOA, MAP4, MAPRE2, MARCO, MAST4, MCL1, MFAP4, MNDA, MSN, MT1A, MT1B, MT1E, MT1F, MT2A, MT3, MXRA7, MYH10, MYH11, MYH9, MYL6, MYL9, MYLK, MYO1B, MYO1C, MYRF, NBL1, NCALD, NCOA4, NDST1, NEBL, NEDD4L, NEDD9, NFIC, NFIL3, NFKB1, NFKBIA, NR2F1, NR4A1, NR4A3, NXF1, OAZ1, OLFML2A, OLR1, PAFAH1B1, PDGFB, PDLIM1, PECAM1, PER1, PFDN5, PJA2, PLA2G1B, PLEKHO2, PLPP3, PLXNA2, PMP22, PODXL, PPM1F, PPP1R12B, PPP1R15A, PPP2CB, PPP2R5A, PRELP, PRKAR1A, PSAP, PTGDS, PTPN1, PTPRB, PTPRC, PTPRM, PXDC1, QKI, RAB11A, RAB14, RAMP3, RAPGEF5, RARRES2, RASSF2, REEP5, RERE, RFTN1, RGS2, RGS3, RHOA, RIN2, RPS6KA2, RRAD, RRAS, RXRA, S100A4, S100A8, SARAF, SASH1, SCGB1A1, SDC4, SDCBP, SEC14L1, SELENBP1, SELENOP, SELP, SELPLG, SERINC1, SERPINB6, SERPING1, SFTPB, SFTPC, SFTPD, SH3BGRL, SH3BP5, SLA, SLC16A5, SLC2A3, SLC31A2, SLC39A8, SLC6A4, SLC7A7, SLCO2A1, SLCO2B1, SLIT2, SLPI, SMAD6, SMARCA2, SNRK, SNTB2, SNX3, SOD3, SORBS3, SPARCL1, SPN, SPOCK2, SPTAN1, SPTBN1, STAT3, STAT5A, STOM, STX12, SULT1A1, SUN2, SVEP1, SYNE1, SYNPO, TACC1, TAF6L, TAGLN, TAL1, TBC1D2B, TBX2, TCF21, TEK, TFRC, TGFB1I1, TGFBR2, TGFBR3, TGM2, THBD, TIE1, TIMP3, TLE5, TLN1, TMBIM6, TMEM109, TMEM47, TMSB4X, TMT1A, TNFAIP3, TNFRSF1B, TNNC1, TSC22D1, TSC22D3, TSPAN4, TSPAN7, TSPO, TUBA1A, TXNIP, TYROBP, UBB, VAMP2, VAMP3, VAT1, VCL, VIM, VSIG4, VSTM4, VWF, WAS, WBP1L, WBP2, WIF1, WWTR1, XPC, YWHAH, ZBTB16, ZCCHC24, ZFAND5, ZFP36, ZFP36L2, ZYX

Column: 1471-2164-12-S3-S24-S1.xls-S1e_AC_vs_Norm_Lung_Signuatures-Common_gene_Symbols_found_in_U95A_49_and_U133A_37_sets
Genes (334): AAMP, ABCC10, ABCC3, ACTL6A, ADAM8, ADK, AGR2, AHCY, AIM2, AK2, AKAP1, ALDOA, ALG8, ANP32E, AP1G2, AP3D1, APRT, ARHGEF16, ATIC, ATP2A2, AZIN1, B4GALT2, BANF1, BARD1, BCR, BCS1L, BET1, BNIP3, CAD, CALR, CALU, CASK, CCDC6, CCNA2, CCNF, CCT3, CCT6A, CD19, CD24, CD79A, CDC20, CDC25A, CDC25C, CDH1, CDK4, CEACAM1, CENPA, CEP250, CERS6, CHAF1A, CHPF, CKAP4, CKAP5, CKS1B, CLDN3, CLDN4, CNP, COASY, COL10A1, COL1A1, COL1A2, COL3A1, COL5A2, COPB2, CPD, CRABP2, CSE1L, CSNK1D, CUL7, DAP, DAP3, DBN1, DCBLD2, DDOST, DDR1, DDX27, DDX39A, DKC1, DNPH1, DPM2, DPP4, DPY19L1, DSP, DYRK2, E2F3, EHMT2, EIF2S1, EIF4E2, EIF4G1, ELOC, ENO1, EPHB2, EPRS1, ERGIC3, FAP, FEN1, FH, FHL2, FLAD1, FTSJ1, FUT3, GALE, GALNT1, GALNT3, GAPDH, GFPT1, GFUS, GMPS, GORASP2, GREM1, GSPT1, GTF3C2, GTSE1, H1-0, H2AC6, H2AZ2, H2BC12, HAX1, HDAC1, HDGF, HEBP2, HMGA1, HMGB2, HMGN1, HOMER3, HPRT1, HSPA4, HTRA2, HUWE1, HYOU1, IARS1, ICA1, IGF2BP3, ILF2, ILF3, IMP4, INPPL1, JTB, JUP, KCNK1, KDELR3, KHDC4, KIF14, KRT10, KRT8, LAMB3, LAPTM4B, LDHA, LMNB1, LMNB2, LRBA, LSM12, LSR, LYPD3, MAGED1, MAPK13, MARCKSL1, MAST1, MCM2, MCM3, MCM6, MCM7, MDK, MEA1, MELK, METTL18, MIF, MKI67, MMP12, MORC2, MORF4L2, MPZL1, MRPL12, MRPL3, MRPL58, MRPL9, MTHFD1, MTHFD2, MTX2, MXRA5, MYO1E, MYO7A, NCBP2, NDUFS8, NF1, NIPSNAP1, NIT1, NME1, NME4, NPAS2, NPM1, NPM3, NQO1, NR2F6, NSD2, NSF, NUP205, NUP210, NUP42, NUP62, NUTF2, OGT, P4HA1, P4HB, PABPC1, PAFAH1B3, PAICS, PARP1, PARP2, PC, PCCB, PCDH7, PCLAF, PDIA4, PDIA6, PEX6, PFDN4, PFKP, PHLDA2, PKM, PKMYT1, PKP3, PLAU, PLK1, PLOD2, PLXNA3, PMM2, PNN, POLB, POSTN, POU2AF1, PPFIA1, PPIF, PPP2R5E, PRDX4, PRPS2, PSMA1, PSMA2, PSMA5, PSMB2, PSMB4, PSMB5, PSMD11, PSMD4, PTK6, PTPRF, PTS, PTTG1, PYCR1, QPRT, R3HDM1, RAD1, RAI14, RBM34, RFC4, RHBDL1, RIDA, RPA3, RPN2, RPP40, RPS2, RRS1, RUNX1, RUSC1, RXYLT1, SAC3D1, SDHA, SDHC, SERBP1, SERPINH1, SF3B4, SHMT2, SLBP, SLC16A3, SLC33A1, SLC7A1, SMARCA4, SMPDL3B, SNRPA, SNRPE, SOX4, SPINT1, SPINT2, SPP1, SRD5A1, SRM, SRP54, SRPK1, SSR1, SSR4, ST14, STAU1, STEAP1, STIP1, STX10, SUB1, SUZ12, SYNJ2, TARS1, TCF3, TFAP2C, TFDP2, THBS2, TIMELESS, TIMM17A, TK1, TMED10, TMED3, TMEM106C, TMEM63A, TMF1, TNFRSF21, TOP2A, TPBG, TPI1, TPX2, TRAP1, TRIM2, TRIP13, TTI1, TUBG1, TUFM, UBE2I, UBE2S, VARS1, VDR, VPS72, WIPI2, YIF1A, YWHAZ, YY1, ZNF217, ZNF253, ZWINT

Column: 1471-2164-12-S3-S24-S1.xls-S1e_AC_vs_Norm_Lung_Signuatures-Common_gene_symbols_found_in_U95A_49_and_U133A_37_sets
Genes (259): ABCA3, ABLIM1, ACP5, ACTG2, ADAMTSL3, ADARB1, ADD1, ADH1B, ADIRF, ADRB2, AGER, AHNAK, ALOX5, ALOX5AP, ANGPT1, ANKS1A, ANOS1, AOC3, ARRB2, ATP1B3, BMP2, BTG2, C1QB, C7, CA4, CALCOCO1, CALCOCO2, CALM1, CAT, CAV1, CAV2, CAVIN1, CBX7, CCL2, CCN2, CCN5, CD302, CD34, CD52, CDH5, CDKN1C, CFD, CHRDL1, CIRBP, CLDN18, CLDN5, CLEC3B, CLIC4, CLU, COX7A1, CREM, CRIM1, CSRP1, CST3, CTNNAL1, CX3CL1, CYB5R3, CYP4B1, DAPK2, DENND3, DLC1, DOCK4, DPT, DPYSL2, DST, DUSP1, EDNRB, EFCAB14, EFEMP1, EHD1, EIF1, EMP2, EMP3, ENG, ENPP2, EPAS1, EPB41L3, FABP4, FAM107A, FBLN1, FBLN5, FBXO7, FCER1G, FCN1, FCN3, FGFR4, FGR, FHL1, FOS, FOSB, FOXF1, FRY, FXYD1, FYN, GABARAPL2, GADD45B, GARRE1, GAS6, GATA2, GMFG, GNA11, GNG11, GPC3, GPX3, GRK5, GRN, GSN, GYPC, H3-3B, HBB, HBEGF, HCK, HEG1, HLA-E, HPCAL1, HYAL1, HYAL2, ICAM2, ID3, IER2, IFNGR1, IL33R, IL6, IL6ST, ILK, ITM2A, ITPR1, JUND, KCNK3, KCTD12, KLF10, KLF6, KLF9, LAMB2, LAMP3, LDB2, LDLR, LMNA, LMO2, LMOD1, LPL, LRRC32, LTA4H, LTBP4, MACF1, MAFF, MAOA, MAP4, MAPRE2, MARCO, MCL1, MFAP4, MNDA, MYH10, MYH11, MYL9, MYLK, MYO1B, MYRF, NCALD, NEBL, NEDD4L, NEDD9, NFIL3, NR4A1, NR4A3, OLR1, PAFAH1B1, PDGFB, PDLIM1, PECAM1, PER1, PLPP3, PMP22, PODXL, PPM1F, PPP1R12B, PPP1R15A, PPP2CB, PPP2R5A, PRELP, PTGDS, PTPRB, PTPRC, PTPRM, PXDC1, QKI, RAMP3, RARRES2, RASSF2, RGS2, RIN2, RPS6KA2, S100A4, SASH1, SDCBP, SEC14L1, SELENOP, SELP, SELPLG, SERINC1, SERPINB6, SERPING1, SFTPC, SFTPD, SH3BGRL, SH3BP5, SLA, SLC31A2, SLC39A8, SLC6A4, SLCO2A1, SLIT2, SMAD6, SMARCA2, SNRK, SPARCL1, SPOCK2, SPTAN1, SPTBN1, STAT5A, STOM, STX12, SULT1A1, SVEP1, SYNE1, SYNPO, TACC1, TAL1, TBX2, TCF21, TEK, TGFB1I1, TGFBR2, TGFBR3, THBD, TIE1, TIMP3, TMEM109, TMEM47, TMT1A, TNFAIP3, TNNC1, TSC22D1, TSC22D3, TSPAN4, TSPAN7, TXNIP, TYROBP, VAMP2, VCL, VIM, VSIG4, VWF, WIF1, WWTR1, ZBTB16, ZFP36, ZYX

Column: 1471-2164-12-S3-S24-S1.xls-S1e_AC_vs_Norm_Lung_Signuatures-Panther_derived
Genes (59): ACTL6A, CAD, CASK, CCNA2, CCNF, CDC20, CDC25A, CDC25C, CDH1, CDK4, CEP250, CKAP5, CKS1B, CSNK1D, DDR1, DKC1, E2F3, EPHB2, FEN1, GTSE1, HDAC1, HMGA1, HMGN1, ILF2, ILF3, KIF14, MAPK13, MAST1, MCM2, MCM3, MCM6, MCM7, MELK, MXRA5, MYO7A, NR2F6, PKMYT1, PLK1, POLB, PSMD11, PTK6, PTPRF, PTTG1, RAD1, RFC4, RPN2, SPP1, SRM, SRPK1, STAU1, TFDP2, TK1, TOP2A, TPX2, TRIM2, TUBG1, UBE2I, UBE2S, YWHAZ

Column: 1471-2164-12-S3-S24.nxml--Early_AC_diagnostic_signature_genes_from
Caption: the best discriminative genes derived using ECD and the alternative signatures. For instance, Table **5**  PT-AT discriminative set and its extended set are significantly enriched by gene markers reported as potential biomarkers for a diagnostic of the early stages of lung AC. The extended set was obtained by relaxing the default PT-AT ECD signature at misclassification error values to 3. More details in see Additional file 4ATP10BAURKACLDN5COL11A1DNAI2FABP6HIGD1BILF3IQCGLRRC48LRRC50MCM6MUC4RARRES2RFTN1SCG5SCGB1A1SFTPA2SFTPBSFTPCTFPI2TM4SF4TOP2AXAGE1AXAGE1BXAGE1CXAGE1DXAGE1E
Genes (25): ATP10B, AURKA, CLDN5, COL11A1, DNAAF1, DNAI2, DRC3, DRC9, FABP6, HIGD1B, ILF3, MCM6, MUC4, RARRES2, RFTN1, SCG5, SCGB1A1, SFTPA2, SFTPB, SFTPC, TFPI2, TM4SF4, TOP2A, XAGE1A, XAGE1B
